Paper: PMC3890576
Gene lists read by software from the paper's tables and supplementary files (Rummagene). Names were converted to human gene symbols, whatever the organism studied; row order is not kept.

Column: 1471-2229-14-12.pdf-2-Trait
Genes (5): SP5, RELN, SP3, SP6, SP4
